Paper: PMC8413403
Source: Rummagene, which extracts columns of genes from supplementary tables. Genes are given as human symbols even where the study used another organism, and not in the table's order.

Column: 41598_2021_97099_MOESM3_ESM.docx-0-Gene
Caption: which is often used to highlight those “suggestive” variants (as shown in Supplementary Table **S1**)  Supplementary Tables
Genes (107): A4GALT AKAP6 ALCAM APOH ARHGAP21 ATRN BCO2 BNC2 BNIP2 C6 C6orf47 C7 CD244 CDH12 CDH3 CDHR3 CDK7 CFH COL13A1 COL19A1 CPA2 CRHR1 CSMD1 CTR9 DCC DDX10 DNAI1 DYM EPB41L4B EPHA6 EPHB1 ERC1 FHIT FNDC1 GDI2 GFOD1 GMNC HAPLN1 HLA-DQA1 HLA-DQB1 IGSF11 IL18R1 IL18RAP IL1R1 IL1RAP IL33R IL36R IPO8 KCNIP1 KLHL29 KNG1 KRTAP13-1 LILRB1 LIMCH1 LIPG LRRTM3 MBP MEGF11 METTL2B MPPED2 NACC2 NAV2 NLRC4 NLRP12 NOG OTUD7A PAM PAPPA PDCD4 PES1 PLXNC1 PPARG PPP1R9A PTPRD RAB18 RAD17 RBFOX1 RCN1 RELN RGS12 RNASE11 RPL37 RYR2 SEBOX SEMA6D SFI1 SH3TC1 SLC43A1 SLC46A1 SLC9A2 SLC9A4 SLITRK1 SRXN1 STK32B THAP4 TMED3 TMEM130 TMEM86B TMTC2 TRMT9B VWA5B1 WDR59 YIPF7 ZDHHC14 ZIM2 ZNF385B ZNF679

Column: 41598_2021_97099_MOESM3_ESM.docx-3-Gene
Caption: which is often used to highlight those “suggestive” variants (as shown in Supplementary Table **S1**)  Supplementary Tables
Genes (6): DDX10 GDI2 HLA-DQA1 HLA-DQB1 NOG THAP4

Column: 41598_2021_97099_MOESM3_ESM.docx-4-Gene
Caption: which is often used to highlight those “suggestive” variants (as shown in Supplementary Table **S1**)  Supplementary Tables
Genes (28): C7 CD244 CFH FNDC1 GMNC IL18R1 IL18RAP IL1R1 IL1RAP IL36R KLHL29 LILRB1 MBP NLRC4 RAD17 RGS12 SEBOX SFI1 SH3TC1 SLC43A1 SLC46A1 SLC9A2 SLC9A4 SRXN1 TMED3 TMEM130 ZDHHC14 ZNF679

Column: 41598_2021_97099_MOESM3_ESM.docx-5-Expression_gene
Caption: which is often used to highlight those “suggestive” variants (as shown in Supplementary Table **S1**)  Supplementary Tables
Genes (92): A4GALT ACP3 ALDH9A1 ANKRD35 ARL14EP C1orf87 C7 CBS CCDC125 CD244 CFH CFHR3 CLDND1 COPG1 CPEB2 CPOX DCBLD2 DPEP2 DUS2 DUSP18 DYM EIF4ENIF1 ERC1 ERV3-1 F11R H1-10 HEATR6 IL18 IL18R1 IL18RAP IL1R1 IL1R2 IL1RAP IL33R IPO8 ITLN1 ITPA LGALS9 LILRA1 LILRA2 LILRB1 LILRB4 LY9 MED19 MEI1 MFHAS1 MGST3 MINAR1 NAAA NAGA NECAP2 NLRC4 NLRP12 NPHP3 NUDT2 PADI2 PAM PIK3IP1 PISD POLDIP2 PPIP5K2 PRKCA PTGER4 RCHY1 RFC4 RNF185 RPL17 SARM1 SCRT2 SFI1 SH3TC1 SIGMAR1 SLC43A1 SLC67A2 SLC7A6 SMDT1 SMTNL1 SRXN1 TBC1D7 TCN2 TIMM10 TMEM97 TP53I3 TUBD1 U2AF1 UBE2L6 UBXN2A VMA12 YIPF4 YWHAH ZNF680 ZNF736
